Paper: PMC9679379
Gene lists read by software from the paper's tables and supplementary files (Rummagene). Names were converted to human gene symbols, whatever the organism studied; row order is not kept.

Column: Table3.XLSX-Sheet1-Gene
Caption: Click here for additional data file
Genes (341): RSPO4, XKRX, METTL1, GNG4, HPGD, SIGLEC5, TMEM229A, TSPAN31, PDX1, RTKN2, INHA, RUFY4, SYNE4, APOL4, SLC16A12, PCSK4, CDRT4, LHX1, CXCL5, RAD51, CENPV, GSX1, NCALD, GABRB3, SRRM4, XKR5, SLC1A6, XKR4, LTB4R, KCNQ2, MAP3K6, MYBPH, CLIC6, CACNG1, TNFSF14, BNC2, DEPDC1B, KRT75, MPPED2, LCN12, FAM151A, ABCA7, MNMIP1, UBQLNL, KIF6, LTB4R2, HTR4, FGF19, RORB, FGF22, HOXD8, ESR2, AHNAK2, TTC34, MYOM3, DTHD1, MYH7B, SOD3, MND1, COL26A1, CD274, HAS1, FEV, KRT7, HAS3, FOXH1, TFCP2L1, NEUROD1, DCT, ZNF726, NDNF, GALNT5, DYNLT4, MYO15B, IGFALS, PARPBP, IL22RA1, FGF3, SFN, MEX3B, CFB, KCNC3, WFIKKN1, FCGBP, KCNIP4, TOP2A, RAB33A, ITGA3, CPT1B, TRIM63, LHX9, EPS8L2, MUC6, LIME1, GLRA2, SLC34A3, NEK2, OBP2A, CES3, HOXD3, HRH2, CALML6, COCH, GADD45G, CHI3L1, SERPINI2, CYP27C1, AURKB, MYCBPAP, MC1R, VASN, HAP1, SNX22, MEFV, FGF14, CDK4, ITGB4, ACOT11, ATP6V0A4, VAX2, FCGR2C, SUSD5, MMP16, EBF3, GRK1, LEMD1, LPIN3, XAF1, PNPLA7, HK3, NXPH1, TAC4, LYPD6B, MAMDC4, FAM162B, GJB3, GABRP, SSC5D, GLYAT, TRAF4, CLCNKA, PLIN4, ANO9, LMO1, PCDHB2, SIX1, HOXA11, RAET1G, SERPINE1, DLX3, ZDHHC11B, PAPPA, COL7A1, COL9A3, NME1, KLRC3, KBTBD12, LMO3, GRID2, MEX3A, GRIN3B, TEX38, BTBD19, CADM2, FBN3, NHS, MAPK4, CRB2, CD177, TECRL, PCDH15, MCM10, NPIPB11, MUC1, TSFM, CDC45, CES4A, CELSR1, KCND2, LMNTD1, LMNTD2, CDCP1, GCNT1, PKD1L2, SOX4, LAMA3, CCDC154, VENTX, PPL, NEU4, COL8A1, ESPNL, CD300E, OTP, CLCF1, HOXD13, DCST2, HSF4, CXCL14, APOB, DOK6, FLNA, UBE2T, CA12, C2orf80, DCC, ZNF649, GPT, UPK3B, CYP11A1, ESCO2, MUC3A, RGL3, RERGL, LMX1B, CAPN12, PLEKHN1, ASIC3, TRIM56, NKAIN4, EGF, CYP4F11, GPC3, KIFC2, NLRP6, FERMT1, PRSS53, TLX1, MET, FABP4, TMEM196, CADPS2, NPPA, LBX1, TNNI1, DCX, GLYATL1, CRACR2B, MAFK, TMEM132B, CNTN6, P2RX3, MYBL2, DRD4, CLDN9, CRABP1, MROH7, ABCC3, AANAT, BHLHE40, MAD2L1, DLK1, GPR39, SLC35G6, FRRS1L, MSANTD1, GALNT14, PARP10, RASL11B, CLVS1, SLC4A11, BIRC5, PTCH2, GPR17, VASH2, GOLGA8O, NKAIN1, TRIM71, ISL2, STEAP2, FOSL1, TAGLN3, SOD2, LPAR4, CASZ1, NWD1, PBK, SLC9A3, CCNB2, SLC11A1, PDE1A, PILRB, AGAP2, NUF2, DCST1, SOX11, MDFI, CDH7, ADAM8, ESRP1, CA14, NLRP11, KCNN4, CA10, SPC24, AP1G2, NDST4, GINS2, WNT4, GRIA4, LTF, IGF2BP3, ODAD1, HCAR3, ADAM29, COL17A1, KLRC4, GPRC5A, OSMR, THNSL2, CATSPERB, DDIT4L, GRP, HAND2, CD207, LTA, ZDHHC11, LAT, CCER2, MDGA2, HOXC9, RNF224, FSCN2, MYBPC3, AHRR, MICALL2, SLC26A9, SPOCD1, SPC25, HPD, KLRC2, ANKRD24, LHX5, MYT1, EVX2, HSD17B6, KCTD19, DMBT1, DLL3, RHCE, ABCA13
